Source: Rummagene, which extracts columns of genes from supplementary tables. Genes are given as human symbols even where the study used another organism, and not in the table's order.

Genes (10): CAPN1, FOLR1, FXN, GBA2, GRID2, NPC1, PNPLA6, POLR3B, SACS, SPG7
Column: facrev-10-27.nxml--Physiopathology_Treatment

Paper: PMC8009193
